Paper: PMC8274009
Source: Rummagene, which extracts columns of genes from supplementary tables. Genes are given as human symbols even where the study used another organism, and not in the table's order.

Column: 13059_2021_2423_MOESM2_ESM.xlsx-Table_S2_small_dup_drivers-Unnamed_6; 13059_2021_2423_MOESM2_ESM.xlsx-Table_S2_small_dup_drivers-Unnamed_7
Caption: known kilobase and megabase length duplication signatures, we find a signature consisting of short 3**2**  Additional file 2. Tables S1-S2. Table S1. Probe validation results. Table S2. Small duplication driver predictions
Genes (17): PTEN, SETD2, SMAD4, RPL5, ETNK1, TGFBR2, SPTAN1, ARID1B, CSF1, RASA1, TP53, PIK3R1, CEBPA, CDH1, ATM, TCF7L2, SOX9
